Gene lists read by software from the paper's tables and supplementary files (Rummagene). Names were converted to human gene symbols, whatever the organism studied; row order is not kept.

Genes (12): APOLD1 BCL2 BCL2L11 BCL2L14 CDKN1B CREBL2 DDX47 DUSP16 ETV6 GPR19 MANSC1 STYK1
Column: can-25-3743_supplementary_table_1_suppst1.xlsx-Sheet1-Supplemental_Table_1_Primer_Sequences_for_RT-qPCR

Genes (79): ACOT8 AGRP ANAPC5 ARFGEF2 ARID3B BPIFA2 CAB39 CACNG4 CDH7 CDK2AP2 CELF2 CEP112 CIMIP6 CLEC16A CMKLR1 CR1L CRTAM DOK5 DUSP16 ENDOG ETV6 EXD2 FAM168A FAM170A FMOD GALNT2 GART GIMAP1-GIMAP5 GPR176 H1-2 H3C14 HBEGF HNRNPR HSPA4 ING2 IQSEC1 IZUMO4 KAT5 KLF2 LYL1 MAPK10 MBNL1 MDM4 MEF2D MPZL1 NADK NCOR2 NUMB OLIG3 OR2B2 OR4E2 OXER1 P3H3 PALD1 PTGR1 PTPRC RAD23B RASGRF2 RBFOX3 RHOH RIPOR2 RPTOR SAMD9L SLC38A6 SLC39A10 SLF2 SNRNP27 SOX4 SPATS2L SRPK2 ST8SIA2 TLR4 TXNDC11 UQCR10 UTP18 VTI1B WDTC1 ZFP36L1 ZNF683
Column: can-25-3743_supplementary_table_6_suppst6.xlsx-Sheet1-Unnamed_12

Paper: PMC13669738
